Paper: PMC6727985
Source: Rummagene, which extracts columns of genes from supplementary tables. Genes are given as human symbols even where the study used another organism, and not in the table's order.

Column: v1.xml-Table_1-DUB
Genes (10): FLT3LG, OTUD3, OTUD6B, RPS3, UCHL1, USP10, USP11, USP15, USP21, USP9X
